Source: Rummagene, which extracts columns of genes from supplementary tables. Genes are given as human symbols even where the study used another organism, and not in the table's order.

Genes (5): ADA, DENND3, TSHZ2, TSKU, ZSCAN2
Column: 41467_2021_Article_24583.nxml--Nearest_human_gene_s
Caption: At a CpG site located at the human teashirt zinc finger homeobox 2 (TSHZ2) gene2**3**  Associations of DMSs by maternal rank and maternal care variables among the 18 DMSs identified in the stress phenotype EWAS for female spotted hyenas that have (maternal rank data (n = 23) and maternal care data (n = 9)Closest human gene[s] (BLAT)aDENND3MROH5/TSNARE1MAPK8IP3/JPT2TSHZ2TSKURADILZMIZ1RAB43/ISY1PITRM1MYBPC2CRNNPLPPR3/AZU1/PRTN3/ELANEADAMACROD1/FLRT1SOWAHA/SHROOM1ZSCAN2

Genes (10): ADA, CRNN, DENND3, MYBPC2, PITRM1, RADIL, TSHZ2, TSKU, ZMIZ1, ZSCAN2
Column: 41467_2021_Article_24583.nxml--Unnamed_0

Paper: PMC8292380
